Source: Rummagene, which extracts columns of genes from supplementary tables. Genes are given as human symbols even where the study used another organism, and not in the table's order.

Genes (31): ABHD5, ACTB, ADIPOQ, ADRB1, CCL2, CD34, CD44, CD68, CEBPB, DLK1, FABP4, FAS, FTO, GAPDH, IGF1R, IL6, LEPR, LIPE, LPL, PLIN1, PNPLA2, PPARA, PPARGC1A, SLC2A1, SLC2A4, TGFB1, TLR4, TNF, UCP2, VEGFA, WNT5A
Column: PHY2-8-e14600-s002.docx-2-Gene
Caption: IL6, MCP1, TLR4, and TNFA. The primer sequences and efficiencies are listed in Table **S3**  Table S1‐S5  Click here for additional data file

Paper: PMC7547587
